Paper: PMC10926146 (part 8 of 8)
Gene lists read by software from the paper's tables and supplementary files (Rummagene). Names were converted to human gene symbols, whatever the organism studied; row order is not kept.

Column: mmc7.xlsx-Astrocytoma-Unnamed_1
Genes (38): ABCC9, ABL1, ACTN1, ALK, ANXA1, ANXA2, AR, ATP2B3, CACNA1A, CACNA1D, CACNA1E, CACNA1H, CACNA1I, CACNA2D4, CALM1, DDR2, EGFR, ESR1, ESR2, F8, FGFR4, FLT4, FN1, GABRB2, GRIN2C, HRH3, IDH1, ITGA4, NR3C2, NTRK1, PIK3CA, POLE, PTPRB, ROCK2, RYR2, SCN1A, SCN2A, SRC

Column: mmc7.xlsx-oligoastrocytoma-Unnamed_1
Genes (30): ABL1, ANXA2, ATP2B3, AXL, CACNA1G, CACNA1H, CALM1, CD4, CD44, COL3A1, CXCR4, EGFR, ESR1, F8, FADS2, FN1, GABRB2, GAPDH, GRIK2, HDAC6, ITGA4, NTRK1, PARP2, RARG, RYR2, SCN1A, SCN2A, TGFBR2, TUBB, TUBB4B

Column: mmc7.xlsx-oligodendroglioma-Unnamed_1
Genes (80): ABCA1, ABCC9, ABL1, ALK, AR, ATP2B2, ATP2B3, AXL, BCR, BRAF, BTK, CACNA1E, CACNA1G, CACNB2, CD22, CD247, CD44, COL3A1, CPS1, CSF1R, CSF2RB, CSF3R, DDR2, EGFR, EPHA2, EPOR, ERBB2, ERBB4, ESR2, F8, FGFR1, FGFR2, FLT1, FLT3, FRK, GHR, GRIN2A, HDAC6, HDAC7, HSP90AA1, IDH2, IGF1R, INSR, JAK1, JAK2, JAK3, KDR, KIT, MAP2K1, MAPK1, MAPK3, MET, MST1R, NISCH, NRP2, NTRK2, NTRK3, PDGFRA, PDGFRB, PGF, PIK3CA, PLCL1, PRKAA1, PRKCD, PRKCG, PRKCQ, PRKCZ, PTPRB, RAF1, RET, RYR2, SCN2A, SCN8A, SRC, SYK, TEK, TGFBR2, TYK2, VWF, YES1

Column: mmc7.xlsx-Classical-Unnamed_1
Genes (42): ABCC9, ABL1, ACE, ACTN1, ALK, ANXA2, ATP2B2, C1S, CACNA1C, CACNA1D, CACNA2D4, CALM1, CD4, CKB, COL3A1, EGFR, ERBB4, ESR1, ESRRG, FN1, GABBR2, GAPDH, GRIK3, HDAC6, HSP90AA1, IDE, ITGA4, ITGAX, KCNH2, KCNQ1, MAP3K1, PDE3B, PIK3CA, PLCL1, SCN3A, SLC12A4, TLR4, TLR9, TUBA1A, TUBB, TUBB4B, VWF

Column: mmc7.xlsx-Mesenchymal-Unnamed_1
Genes (47): ABCC9, ACTN1, AKR1C2, ANXA2, ATP2C2, AXL, BTK, CACNA1D, CACNA1E, CACNA1G, CACNB3, CALM1, COL1A1, CPS1, CPT1A, CSF2RB, EGFR, ESR1, ESR2, F13A1, F8, FGFR3, FLT4, FN1, GABRB2, GABRB3, HTR2C, ICAM1, IL1R1, ITGA4, ITGAX, KIT, KRAS, NTRK3, PDE3A, PIK3CA, PLCL1, PTPRB, RPL3, SCNN1D, SERPINE1, SIRT5, SLC12A5, SNAP25, SOAT1, TEK, TUBB

Column: mmc7.xlsx-Proneural-Unnamed_1
Genes (43): ACE, ACTN1, ADCY5, ANXA2, ATP2B2, C3, CACNA1A, CACNA1C, CACNA1E, CACNB3, CALM1, COL3A1, CPS1, DMD, DPYD, EGFR, ESR1, ESR2, FGFR4, FN1, IDH1, ITGA4, JAK3, KIT, MMP19, NPR2, NTRK1, PDE3A, PDE4B, PDGFRA, PDGFRB, PIK3CA, POLE2, PSMB8, PTPRB, ROCK2, RPL3, SLC12A2, TUBA4A, TUBB, TUBB4B, TYK2, VWF
